Paper: PMC10285226
Source: Rummagene, which extracts columns of genes from supplementary tables. Genes are given as human symbols even where the study used another organism, and not in the table's order.

Column: mmc4.pdf-28-Gene_Name; mmc1.pdf-17-Gene_Name
Caption: Document S2. Article plus supplemental information
Genes (33): NBPF11, PNPLA7, RDM1, ENPP2, ELMOD3, TG, CEACAM21, ATP11A, VASP, TAPBP, KCNS3, DECR1, SMYD2, TRPV1, MICA, ZNF117, ZDHHC12, PLBD1, HDHD3, MROH1, PCNT, TLR1, COASY, NBPF3, BRIP1, HPS4, TP53, TTLL5, POC5, SLCO4A1, ELP1, RYK, ALDH16A1

Column: mmc4.pdf-30-Number; mmc1.pdf-19-Number
Caption: Document S2. Article plus supplemental information
Genes (9): HDAC10, HDAC2, HDAC11, HDAC6, HDAC5, HDAC9, HDAC4, HDAC3, HDAC8
